Paper: PMC12281939
Gene lists read by software from the paper's tables and supplementary files (Rummagene). Names were converted to human gene symbols, whatever the organism studied; row order is not kept.

Column: 13567_2025_Article_1587.nxml-Table_1-Gene
Genes (6): GAPDH GSDMD IL18 IL6 NLRP3 TLR4
